Paper: PMC7869230
Source: Rummagene, which extracts columns of genes from supplementary tables. Genes are given as human symbols even where the study used another organism, and not in the table's order.

Column: 12014_2021_Article_9314.nxml--Protein_Name
Caption: of TMT labeling quantitative analysis to verify the results of the whole-cell proteomics (Table **2**)  The comparison of the quantification results between the TMT label and PRM methodsMPOS100A9S100A8RPS6YWHAZITGB3HSP90B1ITGB1
Genes (8): HSP90B1 ITGB1 ITGB3 MPO RPS6 S100A8 S100A9 YWHAZ
